Paper: PMC12928164
Gene lists read by software from the paper's tables and supplementary files (Rummagene). Names were converted to human gene symbols, whatever the organism studied; row order is not kept.

Column: v1.xml-Table_1-Gene_Symbol
Genes (34): PHF8, NR1D1, CRY1, PER2, NR3C1, ESR2, KMT2C, NCOR1, BMAL1, CRY2, RXRA, CREB1, ARID1A, KDM6A, CEBPB, NR1H2, STAT5B, PPARA, RXRG, ESR1, CLOCK, STAT5A, XBP1, PRDM16, MYC, PPARG, POLR2B, HNF4A, H2AZ1, HDAC3, CEBPA, GTF2B, EP300, RORA
